Paper: PMC11257892 (part 2 of 2)
Gene lists read by software from the paper's tables and supplementary files (Rummagene). Names were converted to human gene symbols, whatever the organism studied; row order is not kept.

Column: Table_1.xlsx-S3-Supplementary_Table_S3_Summary_results_of_SMR_tests
Genes (6): EPHB4, FSHB, KDR, RSPO3, SEZ6L2, WASHC3

Column: Table_1.xlsx-S11-Supplementary_Table_S11_All_results_of_confirmatory_PWAS
Genes (1298): A1BG, A2ML1, A4GALT, ABO, ACAA1, ACADVL, ACAN, ACAP2, ACE, ACOT13, ACP1, ACP5, ACP6, ACTN1, ACVRL1, ACY1, ACYP2, ADA2, ADAM22, ADAM23, ADAMTS13, ADAMTS5, ADAMTSL1, ADAMTSL2, ADGRE2, ADGRF5, ADGRG1, ADH1A, ADH1C, ADH5, ADH6, ADH7, ADIPOQ, ADK, ADM, ADPRS, ADSS1, AFM, AGER, AGFG1, AGO3, AGRN, AGRP, AGT, AHCYL1, AHSG, AIF1, AIF1L, AK1, AK2, AKR1A1, AKR1B1, AKR1C3, AKR1C4, AKR1D1, AKR7A2, AKR7A3, AKT1, ALAD, ALCAM, ALDH3A1, ALDOC, ALPG, ALPP, AMBP, AMIGO2, AMPD2, AMY1A, AMY2A, AMY2B, ANG, ANGPT2, ANGPTL1, ANGPTL3, ANGPTL4, ANPEP, ANTXR2, ANXA1, ANXA11, ANXA2, ANXA4, ANXA5, ANXA7, AOC1, AP1G2, AP2A2, APCS, APEX1, APLP2, APMAP, APOA4, APOA5, APOBEC3G, APOC1, APOC3, APOE, APOH, APOL1, APOL3, APOM, APP, APRT, ARF4, ARFIP1, ARHGAP1, ARHGAP25, ARHGAP45, ARHGEF25, ARL3, ARRB1, ARSK, ART3, ART4, ASAH2, ASF1A, ASGR1, ASIP, ASL, ASPH, ASPN, ATF6B, ATP1B2, ATRN, ATXN3, AZGP1, B3GAT3, B3GNT2, B3GNT8, B4GALT1, B4GALT2, B4GALT6, B4GALT7, BCAM, BCAN, BCAT2, BCHE, BDH2, BLVRA, BLVRB, BMP1, BMPER, BOC, BOLA1, BPGM, BPI, BPIFB1, BPNT1, BPNT2, BST1, BTD, BTN3A3, C11orf68, C1QC, C1QL1, C1QTNF3, C1QTNF5, C1QTNF9, C1R, C1RL, C1S, C1orf56, C2, C3, C4BPA, C5, C6, C7, C8G, C9, CA1, CA10, CA13, CA3, CA6, CACNA2D3, CACYBP, CADM1, CADM2, CALCB, CALCOCO2, CAMP, CAPG, CAPN2, CASP3, CAT, CBL, CBLN1, CBLN4, CBR1, CBR3, CCDC126, CCDC134, CCDC50, CCL14, CCL15, CCL16, CCL17, CCL18, CCL22, CCL23, CCL25, CCL3, CCL5, CCL7, CCL8, CCN4, CCN5, CCT5, CD109, CD14, CD177, CD200, CD200R1, CD209, CD248, CD274, CD300A, CD300C, CD33, CD36, CD46, CD48, CD55, CD58, CD59, CD5L, CD68, CD86, CD8A, CDCP1, CDH17, CDHR5, CDNF, CDON, CEL, CEMIP2, CES1, CFB, CFD, CFH, CFHR1, CFHR2, CFHR4, CFHR5, CFI, CHAD, CHGA, CHI3L1, CHIT1, CHKB, CHL1, CHMP2B, CHRDL2, CHST11, CHST12, CHST4, CHST9, CLEC11A, CLEC12A, CLEC1B, CLEC3B, CLEC4C, CLEC4G, CLIC4, CLIC5, CLINT1, CLMP, CLPS, CLSTN1, CLSTN2, CMPK1, CNDP1, CNP, CNRIP1, CNTFR, CNTN1, CNTN2, CNTN4, CNTN5, CNTNAP2, COCH, COL11A2, COL15A1, COL18A1, COL2A1, COL6A1, COL6A2, COL6A3, COL9A1, COLEC11, COLEC12, COMP, COQ8B, CP, CPA4, CPB1, CPB2, CPM, CPN2, CPNE1, CPOX, CPQ, CPXM1, CR1, CR2, CRABP2, CREB3L4, CREG1, CRELD1, CRHBP, CRIPTO, CRISP2, CRISPLD2, CRK, CRKL, CRLF1, CROT, CRP, CRTAC1, CRTAM, CRYZ, CSF1R, CSF2RB, CSK, CST1, CST2, CST3, CST4, CST5, CST7, CTRB1, CTRB2, CTSB, CTSE, CTSF, CTSH, CTSO, CTSS, CTSV, CTSZ, CX3CL1, CXCL1, CXCL10, CXCL11, CXCL12, CXCL16, CXCL2, CXCL6, CYB5D2, CYB5R2, DAPP1, DARS1, DARS2, DBI, DCLK1, DCTD, DDAH1, DDOST, DDX19A, DDX19B, DECR1, DEFB1, DKK1, DKK3, DLK1, DLK2, DLL1, DLL4, DMKN, DNAJA4, DNAJB11, DNAJB4, DNAJC10, DNER, DOK2, DPEP1, DPEP2, DPP7, DPT, DSC2, DSCAM, DSG2, DTD1, DTD2, DTYMK, DUSP28, DUT, DYNLL2, EBI3, ECH1, ECI1, ECI2, ECM1, EDAR, EDDM3A, EDIL3, EFEMP1, EFNA4, EFNA5, EFNB2, EGF, EGFR, EIF4B, ELANE, EMILIN3, ENG, ENGASE, ENO2, ENO3, ENPEP, ENPP5, ENPP6, ENPP7, ENTPD1, ENTPD5, ENTPD6, EPHA1, EPHA10, EPHA2, EPHA4, EPHA5, EPHB1, EPHB2, EPHB4, EPHB6, ERAP1, ERAP2, ERBB3, ERLEC1, ERO1A, ESAM, ESD, ESM1, EVL, F10, F11, F13B, F2, F5, F7, FABP1, FABP2, FAF2, FAH, FAHD1, FAIM, FAM151A, FAM171B, FAM177A1, FAM20A, FAM20B, FAM3B, FAM3D, FAS, FASN, FBLN1, FBLN5, FCER2, FCGR2A, FCGR2B, FCGR3A, FCGR3B, FCMR, FCN1, FCN2, FCN3, FCRL1, FCRL3, FCRL4, FCRL6, FCRLB, FER, FETUB, FGF2, FGF7, FGFBP3, FGFR1, FGFR3, FGG, FGL1, FH, FHIT, FJX1, FKBP1B, FKBP4, FKBP7, FLII, FLRT2, FLRT3, FMOD, FN1, FOLR2, FOLR3, FREM2, FRZB, FST, FSTL1, FUT3, FUT5, FUT8, GAA, GABARAPL2, GALNT13, GALNT16, GAS1, GAS6, GBP1, GBP2, GC, GCA, GCLM, GDF15, GDI2, GFRA1, GFRA2, GFRAL, GGH, GHR, GKN2, GLCE, GLIPR2, GLRX, GLRX2, GLTPD2, GLUL, GM2A, GMFG, GMPR, GMPR2, GNLY, GNPNAT1, GNPTG, GNRH2, GOLM1, GP1BA, GP6, GPC1, GPC5, GPD1, GPNMB, GPT, GPX7, GRAMD1C, GREM1, GREM2, GRHPR, GRN, GSN, GSR, GSS, GSTA1, GSTM1, GSTM3, GSTM4, GSTO1, GSTP1, GSTZ1, GUCA2B, GUK1, GUSB, GXYLT1, GZMK, H6PD, HADH, HAGH, HAPLN1, HARS1, HAVCR1, HAVCR2, HBZ, HDGF, HDHD2, HEBP1, HEXB, HEXIM1, HGFAC, HHIP, HIBCH, HINT1, HK3, HLA-DQA2, HMBS, HNRNPAB, HP, HPGDS, HRG, HS3ST3A1, HS3ST3B1, HS6ST1, HS6ST3, HSP90B1, HSPA13, HSPA1A, HSPB1, HSPG2, HTATIP2, HTN3, HTRA1, HYAL1, IBSP, ICAM1, ICAM5, ICOSLG, ID1, IDH1, IDI2, IDUA, IFNAR1, IFNLR1, IGDCC4, IGF1R, IGF2R, IGFBP2, IGFBP3, IGFBP6, IGFBP7, IGFLR1, IGLL1, IGLON5, IGSF3, IGSF8, IHH, IL10RB, IL11RA, IL12B, IL15RA, IL16, IL17B, IL17RA, IL17RD, IL18BP, IL18R1, IL1R1, IL1R2, IL1RAP, IL1RN, IL20RA, IL22RA2, IL23R, IL27RA, IL2RA, IL2RB, IL33R, IL36R, IL5RA, IL6R, IL6ST, IL7R, IMPA1, INHBA, INHBB, INHBC, INPP5B, IRAG1, IRF3, ISG15, ISLR2, ITIH1, ITIH2, ITIH3, ITIH4, ITIH5, ITLN1, ITPA, JAG1, JAM3, KDR, KIAA1549L, KIFBP, KIR2DL3, KIR2DL4, KIRREL2, KL, KLB, KLK10, KLK11, KLK13, KLK14, KLK15, KLK7, KLK8, KLKB1, KNG1, KPNA6, KREMEN1, KRT1, KYNU, LAG3, LAMC2, LANCL1, LAP3, LARGE1, LAYN, LBP, LCT, LDHA, LDLRAP1, LECT2, LEFTY2, LEPR, LGALS3, LGALS3BP, LGALS4, LGALS7, LGALS9, LGALSL, LGMN, LGR5, LIFR, LILRA2, LILRA4, LILRA5, LILRA6, LILRB1, LILRB2, LILRB3, LILRB5, LINGO1, LIPN, LMAN2, LMAN2L, LONP1, LRIG1, LRIG3, LRP11, LRP4, LRP8, LRPAP1, LRRC15, LRRC32, LRRC4C, LSAMP, LTA4H, LTBP4, LUM, LY75, LY9, LYN, LYPD3, LYVE1, MAN1A2, MAN1C1, MAN2B2, MANBA, MANEA, MANF, MANSC1, MANSC4, MAP3K3, MAPK12, MAPK3, MAPK9, MAPKAPK2, MAPRE1, MATN2, MATN3, MATN4, MAX, MBL2, MCL1, MDGA1, MDGA2, MESD, MET, METTL24, MFAP2, MFAP4, MFGE8, MFNG, MGAT4B, MGP, MIA, MICA, MICB, MIF, MINPP1, MLN, MMP1, MMP10, MMP12, MMP13, MMP19, MMP2, MMP7, MMP8, MMP9, MPO, MRC1, MRC2, MSMB, MSR1, MST1, MTAP, MTHFD1, MTHFS, MTHFSD, MTIF3, MUC16, MX1, MXRA7, MXRA8, MYO6, MYOC, NAAA, NADK, NAGK, NAGLU, NAGPA, NANS, NAP1L4, NAPA, NAPG, NAXE, NCAM1, NCAM2, NCAN, NCF1, NCK2, NCR1, NCR3, NDST1, NECTIN2, NEGR1, NEK7, NELL1, NEO1, NETO1, NFASC, NID1, NID2, NISCH, NLGN1, NLGN2, NME2, NME4, NMRAL1, NMT2, NOG, NOTCH1, NOTCH3, NOTUM, NPNT, NPPB, NPTX1, NPTX2, NPTXR, NPW, NQO1, NQO2, NRP1, NRP2, NSFL1C, NT5C, NT5C3A, NT5E, NTF3, NTM, NTN1, NTN4, NTNG1, NTRK2, NTRK3, NUCB1, NUDT12, NUDT2, NUDT5, NUDT9, OAF, OBP2B, OGN, OLFM1, OLFM2, OVCA2, OXT, P4HB, PAK4, PAM, PAPPA, PARK7, PCDH10, PCDH9, PCK1, PCOLCE, PCOLCE2, PCSK1, PCSK7, PCSK9, PCYOX1, PDCD1LG2, PDCD5, PDCD6, PDCD6IP, PDE5A, PDGFD, PDGFRB, PDGFRL, PDHX, PDIA5, PDLIM1, PDXK, PEAR1, PEBP1, PENK, PEX14, PF4, PF4V1, PFKM, PGAM2, PGD, PGLS, PGLYRP1, PGLYRP2, PGLYRP3, PGP, PHPT1, PIANP, PIGR, PILRA, PIN1, PIP, PKDCC, PKM, PLA2G2A, PLA2R1, PLAT, PLAU, PLAUR, PLCB1, PLCG1, PLCG2, PLD3, PLEK, PLEKHA1, PLG, PLTP, PLXNA1, PLXNA4, PLXNB2, PLXNC1, PLXND1, PMEL, PMM2, PNKP, PNLIPRP1, PNLIPRP2, PNP, POFUT1, POFUT3, POGLUT1, POGLUT3, POMGNT2, POR, POSTN, PPCS, PPIC, PPID, PPIE, PPIF, PPIH, PPIL1, PPM1A, PPT1, PRCP, PRDX1, PRDX3, PRDX6, PREP, PRKCA, PRKCB, PRKCSH, PROC, PROK2, PROS1, PRSS1, PRSS2, PRSS22, PRSS27, PRSS57, PRSS8, PRTN3, PRXL2A, PSAPL1, PSAT1, PSG1, PSG3, PSG4, PSG5, PSG7, PSG9, PSMB1, PSMB4, PSMD9, PSME2, PTGDS, PTGFRN, PTGR1, PTGR3, PTK7, PTN, PTPRJ, PTPRS, PTPRU, PXDN, PYGL, PYY, PZP, QDPR, QPCT, QPCTL, QSOX2, RAB21, RAB2A, RAB6B, RARRES1, RARRES2, RBM17, RBP1, RBP5, RBP7, RCN3, RDX, RECQL, REG1A, REG1B, REG3A, REG3G, REG4, RELT, REN, RET, RETN, RGMA, RGMB, RGS10, RHOC, RIDA, RIPK2, RMDN1, RNASE1, RNASE2, RNASE3, RNASE4, RNASE6, RNASET2, RNPEP, ROBO1, ROR1, ROR2, RSPO1, RSPO2, RSPO3, RSPO4, RTN4R, RTP4, S100A12, S100A16, S100A2, S100A4, S100A6, S100A7, SAA1, SAA2, SAA4, SAR1A, SARS2, SAT2, SBDS, SCARA5, SCARF1, SCARF2, SCG3, SCGB3A1, SCO2, SCUBE1, SECTM1, SELENOM, SELENOW, SELL, SELP, SELPLG, SEMA3C, SEMA3E, SEMA3G, SEMA4A, SEMA4D, SEMA5A, SEMA6A, SEMA6B, SEMA7A, SERPINA1, SERPINA10, SERPINA11, SERPINA12, SERPINA3, SERPINA4, SERPINA5, SERPINA9, SERPINB1, SERPINB13, SERPINB8, SERPIND1, SERPINE1, SERPINE2, SERPINF1, SERPINF2, SERPING1, SERPINH1, SEZ6L, SFRP1, SFRP4, SFTPB, SFTPD, SH3BGRL2, SH3BGRL3, SH3GLB2, SHANK3, SHBG, SHC1, SHH, SHMT1, SIGLEC12, SIGLEC14, SIGLEC15, SIGLEC5, SIGLEC6, SIGLEC7, SIGLEC9, SIRPA, SIRPB1, SIRPG, SLAMF6, SLAMF7, SLIT2, SLITRK3, SLITRK5, SLITRK6, SLPI, SMAP1, SMOC1, SMOC2, SMPD1, SMPDL3A, SNUPN, SNX8, SOD3, SORD, SPARC, SPARCL1, SPATA20, SPHK1, SPINK1, SPINK2, SPINK4, SPINK6, SPINK7, SPINT1, SPINT2, SPINT3, SPOCK2, SPOCK3, SPON1, SPON2, SPSB1, SRA1, SRGN, SRL, ST13, ST3GAL1, ST3GAL6, ST6GALNAC2, ST6GALNAC6, ST8SIA6, STAMBP, STARD5, STAT3, STX18, STX7, STX8, SVEP1, SWAP70, TAC1, TAFA5, TAGLN2, TALDO1, TAPBP, TAPBPL, TARS1, TAX1BP3, TBC1D5, TBCB, TBCE, TBL2, TCL1A, TCN1, TCN2, TEK, TEPSIN, TESC, TFF1, TFF2, TGFBI, TGFBR3, THBS2, THBS4, THG1L, THSD1, TIE1, TIMP3, TIMP4, TINAGL1, TIRAP, TLL1, TLR1, TLR3, TMED2, TMEFF1, TMEM132A, TMEM132B, TMEM132C, TMEM132D, TMEM190, TNC, TNFAIP6, TNFAIP8, TNFRSF10D, TNFRSF11B, TNFRSF17, TNFRSF1A, TNFRSF1B, TNFRSF21, TNFSF12, TNFSF13B, TNFSF14, TNFSF15, TNFSF8, TNR, TNXB, TP53I3, TPI1, TPP1, TPSAB1, TPSB2, TPST1, TPST2, TPT1, TRABD2A, TREM1, TREM2, TREML2, TRIL, TRIM3, TRIP10, TSTD1, TXNDC12, TXNDC15, TXNDC5, TXNL4B, TYMP, TYRO3, UBASH3B, UBE2K, UBLCP1, UCMA, UGDH, UGT1A1, UGT1A6, UNC5B, UNC5C, UNC5D, UPP1, UROD, USP15, UST, UXS1, VASN, VAV1, VEGFA, VEGFC, VIT, VNN2, VOPP1, VPS4A, VSIR, VTA1, VTI1B, VWA1, VWA2, VWC2, WARS1, WFDC1, WFDC2, WFIKKN2, XCL2, XPNPEP1, XXYLT1, YWHAB, YWHAZ, ZFAND1
